Paper: PMC5993507
Source: Rummagene, which extracts columns of genes from supplementary tables. Genes are given as human symbols even where the study used another organism, and not in the table's order.

Column: koni-07-07-1445454-s001.docx-3-Gene
Caption: supplementary.docx
Genes (32): ACTB HK2 IL7R D2HGDH HIF1A SLC38A2 FASN MTOR PDK1 BCL6 GCLC CPT1A RORC SLC38A1 GCLM PRDM1 CS TXN SOD2 IL17A SELL LDHA SOD1 CAT CD28 CD27 GLS PRDX4 HK1 HMOX1 ACLY SLC16A1
